Paper: PMC12925077
Source: Rummagene, which extracts columns of genes from supplementary tables. Genes are given as human symbols even where the study used another organism, and not in the table's order.

Column: mmc1.xlsx-Sheet2-Unnamed_1
Genes (1964): STARD9, ZBTB44, RCAN2, SPTLC3, FMO4, ZBTB3, IL4R, SC5D, LMO3, CCDC28B, CSNK1E, SH2B2, CLDN4, ABCG1, ID4, GPATCH1, COG1, MAP3K14, RXRA, PICALM, ID2, SRSF11, PROS1, CNNM4, GLRX, KANSL1L, TYK2, ID3, ULK4, RNF126, DENND6A, CLASP2, MTFP1, ST8SIA1, CRTC1, IL9R, SNIP1, JMY, MED13, EGR1, RAN, ANKRD6, SENP2, PEBP1, INO80C, IL18RAP, OPRL1, COX4I2, PPP2R3B, LRRFIP2, BPTF, MATN2, SWT1, TTLL7, FN3K, COA5, CYP4X1, RAB21, TIMELESS, FAM78A, GSTM5, GTF2IRD2, TMED9, CSNK1D, ZDHHC18, DVL2, GHRL, SF3A2, USHBP1, GPRASP1, MFAP4, IL3RA, CHST12, NTNG1, EGFR, TMEM67, SELE, UHRF2, CLPX, ABCG2, KLF10, ERBB3, IRF1, DDX21, CCDC191, HNRNPU, GALNT11, ANKRD12, SENP7, NRXN1, SH3RF1, DHRS3, FOSL1, UGCG, EID3, HOMER1, SNRPG, TRERF1, ASB10, NMNAT3, CETN3, NUMA1, ALDH2, NTRK3, CDR2, SAMD12, SPHK1, NSMCE4A, PLCD3, DTWD2, TPH1, PPBP, BPGM, FGFR4, TPRG1L, IL2RA, BNIP2, YARS1, FBXO33, BCL3, NRBP2, MAPRE1, PHKB, SLC20A2, JUND, LFNG, DCAF8, CFAP70, MTOR, RUFY3, SANBR, KCNH7, UTS2, CCDC102A, ZMYM3, TSC2, ATP5IF1, CYBRD1, WDR27, UBE3A, TXNDC16, FNBP4, CEMIP2, NEK10, CD14, OSCP1, UNK, TST, TOB2, SLA, KIF13A, ULK2, CENPC, SELP, HCK, NFATC1, HCFC1R1, NOP16, SERPINB2, CCT3, RUSC1, PSMC4, PDE1C, SLC19A2, ETV6, LRRC37B, MEF2C, MARCO, CXCL8, NRXN3, SOX14, SALL2, MED1, RORA, CKB, ABCG8, CEP95, DRD4, FSD2, MPL, ANKRD16, SMYD3, PELI1, ARL10, SESTD1, CLOCK, PPP1R26, KLF4, TNKS2, ABHD16B, SERPINE1, CYP7A1, FAM13C, LDLRAD2, STX11, CTPS1, RCE1, MGMT, OPN4, PPARA, NPY2R, DDX46, GSTM3, PROX1, HMGA1, FXYD1, SLC16A6, NKRF, SDHAF3, TPCN1, BMP5, UNC5C, APOM, ATP6V1H, DUSP19, PURA, KMT2E, MICAL3, CCDC28A, EPAS1, PRKAA1, ADORA2A, IDI1, MAPK3, MAMSTR, UBXN7, XPA, ADORA1, IL10RB, XRCC6, QDPR, KLF9, NR3C2, PMP22, ADIPOQ, DCBLD1, GABARAPL2, DBP, NPC1, TNFSF12, DTX3, ADAP2, CBLC, PGLYRP2, TXN2, CYP2U1, SLC6A4, OLFML3, WDR48, CD9, TEX10, TTC28, MPST, AQP9, SEC61G, SIRT4, IL6R, CHDH, CCL5, DNAJB14, MEF2D, ASPA, IER3, PSMD14, DUSP10, TPH2, INTU, NR4A1, GFPT1, RSF1, TBL1X, METTL1, KIAA1217, ACVR2A, KLKB1, FMR1, GPRC5B, IGFBP3, RAI1, TAB3, TK2, METTL25, SLCO4A1, ZFAND5, TUBA1B, ANKRA2, ARRDC3, ARHGAP8, NLGN3, MAPK8, RCCD1, KPNA5, GOLGB1, ARID5A, SETX, PCMTD1, SOX15, GFOD1, ATOSA, SCRN2, ARHGAP33, HBEGF, EOGT, SLC12A6, PRSS35, SELENBP1, FGD4, FBXL2, CACNA2D2, BCAT1, FAM185A, PER1, FERMT2, CTSF, TEF, EPHA4, LRRC27, NEK3, CRYL1, SMURF1, SBF2, HAPLN3, BRAF, TLR4, EEF2K, RAPGEF5, SUMO1, DDX5, VPS39, TRIP6, SLC15A2, NAMPT, PSMA5, TFDP2, TASOR2, INSC, MT2A, ZBTB10, RNASE2, IFT81, FAH, SIK1, NCKAP1, UROD, MALT1, ARHGAP42, MPP1, NREP, FZD1, SEPSECS, PTP4A1, ELL2, THBS2, OGDHL, TMX4, PDGFRA, MYL6B, TUBG1, GATAD2B, DIAPH2, CEBPD, BNIP3L, TFEB, CRTC3, MICU3, CTF1, ADAMTS9, DOK6, ADA, SCP2, ICA1L, CHIC2, AHCY, USP2, PANX1, CLCF1, AP1M1, CSF2RA, PGM5, WDR43, TEAD1, USP46, CHAC2, HLF, GPRC5A, NME3, SUN1, PLEKHB2, KLHL27, ZFP36, ISG20, ZMAT1, N4BP2L2, CNOT2, FBXL17, PLEKHH2, PBX3, CHD9, SLC2A12, P2RY2, TMED4, TLR8, IMMP1L, CDC16, STARD4, AP4S1, CHD7, KCNJ3, MCAM, CXCR1, PARP2, CCNH, NPRL2, FOXK2, FJX1, EGR3, NR2C1, FOXJ2, UBR2, SHC1, FAM76A, AFF4, DENND10, HORMAD2, ZBTB8A, QSOX1, IFT70A, ADAMTS4, CYRIA, BAMBI, GM2A, HNMT, HIF1A, VASP, AFMID, SKAP1, NOCT, NR1D2, JMJD1C, GNA15, HAS1, MIDEAS, FADS1, GSTK1, EBF2, LONRF1, CEP120, CDPF1, THYN1, ACTN2, GADD45B, NCAPH2, KIT, PAWR, FAXDC2, RENBP, SSPN, DSTYK, SARS2, HIBADH, MAPK4, PNMA3, CNNM3, PEX7, TNFRSF10B, STOM, PPP1CA, GSTA4, COX6A2, TMC4, NPAS2, TMBIM1, SLC35F1, RD3L, LDB3, UGDH, MED26, RASSF1, BASP1, ATF2, FBXO40, ISOC1, RAB40B, YPEL1, ZFHX3, COL4A3, PXN, SARDH, FARP2, NBL1, GARIN5A, CSF2RB, TRPC1, SPSB4, MOB3B, ERC2, BMP4, CCBE1, DNAJB11, COLGALT2, CDS2, NDRG3, RSPO2, CHD1, RPS6KA5, ANKRD36, PLAUR, IL27RA, KDM3A, RBL2, MSRB1, NTM, CSGALNACT1, SREBF2, CAPRIN2, PERP, NCOA4, KLHL30, UGP2, ZC3H7A, AFAP1, LMNA, SUV39H2, PNP, SPAG8, ZZZ3, DPY19L4, KLHL21, CCL20, MLC1, CTSB, TWF2, GALC, PPP1R15A, GSAP, MTR, TXLNG, TMEM17, ROCK2, ICAM1, DUSP28, CEP83, NAV3, B4GALT5, U2AF1, MTA3, XRCC5, NDN, EPB41L1, NUP153, PLAAT1, PEX1, TTC8, TMEM140, SNTA1, HEATR5B, B3GALNT1, SPRY2, SBNO2, STARD7, CLK4, FAT1, LGR4, OSGEPL1, UBB, PTPA, HNF1B, RARB, NFIB, RCBTB2, MAST4, GRIK2, SAPCD1, OTULIN, GANC, CHD2, ALDH1A1, CTSO, DOP1A, KCNJ15, NXPH3, HERPUD1, HYKK, FBXO21, KIF13B, SMAD7, OTOGL, CPT1A, MAP6, DRD3, WDR91, SMARCD3, INO80D, SNX15, RNF103, PTEN, AGRP, CPED1, TAF1D, PLPP3, NSUN2, SLC10A1, ANKRD13C, SEMA6D, DZIP3, IL6ST, HDAC2, CYP27A1, GPR4, HIVEP2, CTNNBIP1, TSC22D2, SENP6, ACBD4, STAT5A, EIF2AK3, BMAL1, AURKC, CNTLN, ADAMTS13, RAB12, F10, FGF12, BTG3, FAM133B, ATXN7, AGO1, PROKR2, FAM8A1, FRYL, TCEA2, PHLPP1, CCAR2, IDNK, TSPYL2, CRYZL1, ADGRA3, ASIC1, RTTN, FOSL2, ACACB, PDE8A, IFNGR1, SLC2A3, CBX7, TIMP2, GAB1, IL7R, HLTF, DCUN1D2, SAT2, CEP295, H3-3B, NUFIP1, LYPLAL1, KCND2, PRNP, RALGPS2, COL21A1, POP1, EFCC1, PRDM6, ZBTB37, LRRN3, GPR3, LRRC75B, WDR59, PMM1, SPAG9, RELCH, HPSE, KIAA1328, FOXK1, FAM117A, CHERP, KLHL38, CADM2, MX2, HNRNPAB, ABCA6, IL11RA, COL13A1, ZBTB21, NOS2, ARHGAP15, H2AZ2, PPRC1, USP30, CEP44, SPARC, MINDY1, GTF2IRD2B, USF2, FXR1, AFF3, DDHD2, TUBG2, HFE, CDC14B, HMGN5, NDRG2, THBD, GPCPD1, ITPRIP, CD47, MDM2, COMMD4, ABCA10, COL4A5, IFNLR1, HYCC2, RNF4, RRAGD, CAVIN3, QKI, ATP6V0E2, FBP1, RAPGEF4, VMP1, IQSEC2, RUNX1T1, ADSS1, SMIM8, SESN2, INPPL1, CMTR1, CREBZF, ALDH1A2, BACH1, ATR, SF3A3, ERMARD, KBTBD7, YY1AP1, BCAS3, MAGED2, HCRTR2, PTPN4, STK40, ARHGAP6, TBC1D5, LRRC39, CCDC6, H2AC8, PIM1, MAFG, TGS1, JAK2, UTRN, FHL1, PLXDC2, SF1, PRKCG, TM4SF1, OBSL1, WDSUB1, CARF, CARTPT, PLCL1, NCOA1, WDR74, UVRAG, FCGR2A, ABHD17B, SPTAN1, VPS13A, PPIF, TMEM116, DUSP2, ZKSCAN8, ARNT, AANAT, WNT5A, TLR2, ITGA8, NKX2-1, SOX7, RAB13, IGSF11, UCK1, MAMLD1, PTPRC, SDF2L1, PHC3, MED13L, VANGL2, TUB, AQP7, SDC4, PLEKHG1, CABLES1, NRIP1, GLUL, PXDC1, IL1B, PPP3R1, PASD1, MAP3K13, RNLS, CAPS2, CLYBL, ERMAP, ARHGEF26, RNF152, SMIM19, RNF207, PPP1CB, HMOX1, POLR2H, UCP3, PRMT7, POGZ, PLA2G5, TMEM143, NLRC3, KIF22, ADGRB3, NAP1L5, AKAP9, RRP1, INO80E, AZIN1, PRMT5, NOP2, WDR5, VCAM1, NONO, G6PD, PPP1R3D, AP2S1, PARD3B, SREBF1, H2BC15, RGS1, DOT1L, NR1H3, CXCL1, HS3ST1, GCC2, BHLHE40, SNAI1, HSPA8, CHI3L1, MBOAT1, SRC, RBMX, ZSCAN2, MRPL17, LGALS3, GFPT2, CNKSR3, KMT2A, ARL5B, SETBP1, PROK2, SAT1, TH, BTG1, SKA2, ZSWIM6, HIRIP3, CD63, ANKRD44, SMARCAL1, TRIP4, CHKA, PPFIBP2, METTL27, AGAP5, TTC21B, ARHGAP26, NLGN1, S100A11, JAK1, SCML1, SEMA5A, SERPINB13, FOXJ3, ADGRE2, RBM24, ACOX2, SNRPD1, TOP1, CNTFR, GCLC, IL1RAP, INHBA, TRIM33, HNRNPA0, PUS10, DPH6, TOB1, RELB, ATOH7, PGBD4, CCDC146, BRF1, ABLIM1, PPM1A, ADCY1, DGKD, KBTBD6, C2CD5, CD46, SH3TC2, SYNJ2, FKBP11, DUSP1, IGIP, GPRASP2, NAALAD2, NOP58, CYS1, RGS16, RASSF9, GIMAP5, ARID4B, ANXA9, PLAG1, CYP1A1, ZCWPW2, CCDC152, TMEM132B, AKAP1, GGTA1, PTPRA, DSE, PNPLA7, PRKAA2, METTL3, ARID4A, IWS1, LSAMP, PLEKHA5, TBL1XR1, MYF6, CRY1, STAR, RAB33A, ZFAND2A, DLC1, SETDB2, PPP1R21, GTF2H5, SLC10A2, ELP2, UBC, PYGB, TET2, OSBPL9, USP24, TGFB2, PLEKHG3, SYNDIG1, DNAJB1, GARNL3, ATG14, UBA7, ZBTB16, MXI1, NDEL1, LMNB1, KDM5A, ERF, IL36R, FAM149A, OAZ2, TARBP1, OPHN1, STARD13, RAB28, MMP19, STK33, EPHX1, EMD, ANKLE2, ZFP2, SETD7, ANKRD46, MARVELD1, PAQR3, DYRK1A, TENT5A, SCAF8, NKX3-1, MAGI3, KLHL22, CD58, NME1-NME2, SFSWAP, ARNT2, MAL, ZFYVE21, GTF3C5, RAPGEF6, CD34, EID2B, GPRASP3, NXT1, SEMA6C, CREB1, CYP1B1, BAG3, EPS15, MAGED1, NPM3, RORC, ADGRF5, RABGAP1L, HECTD4, IL2RG, R3HDM2, NOP53, ATF5, TMEM94, EPHA7, CCDC183, FUNDC1, WNT5B, CMBL, GNAI1, NAGLU, WDR77, CEP68, SLC25A19, DAZAP2, RNF149, TRHDE, SUMO3, NDFIP1, DKK3, RASA1, BLTP1, CSRNP1, ARID3B, MAPK14, LYRM9, DCAF16, CARM1, ERCC3, LIG4, TTLL3, GABPB1, CHST10, AKAP7, IER2, ADD1, SERTAD1, CDIP1, KLF6, CCNG2, SMO, UPB1, CD40LG, PYROXD2, ATP8A1, KDM6B, WNT9A, SKP1, NET1, HES4, BST1, SPAG16, GRB7, BTBD9, UBE2E3, RASA3, OLFML1, TRIB1, TRIM28, RBM4B, YTHDC1, SIX3, PPIB, PPP3CA, RPTOR, PIWIL4, SMG1, JAM2, SOCS2, FHIT, HMGCL, TNS1, NSUN6, HTR7, MTF2, PLEKHA6, KCNMA1, RALGPS1, INTS6L, PFKFB3, RGMB, MKRN1, SRF, ACAD9, GNAQ, CNTROB, TNFRSF1A, ARVCF, CHD6, LSMEM2, IL15RA, MEDAG, ADNP2, C1QTNF7, SNRPF, GHRH, EP300, RAB30, UTS2R, REV1, RIPK2, CD40, SPECC1, CCDC125, DSC1, UCK2, F7, LIN9, BTBD8, DRD1, VN1R1, SRSF3, PER3, PSMD12, CACNA2D3, RANBP3, CLDN5, COL11A2, GSK3B, TMEM65, IL22RA1, MFSD11, EZH2, TTC32, CADPS, RIGI, MITF, MAPK11, RNPC3, IL5RA, MTUS2, PRTFDC1, ADAMTSL3, CCNL1, CASP9, DNMBP, BEX4, AIG1, ELF2, HMGN3, TMEM8B, OLR1, TYMS, PLEKHG2, SLC4A7, ACSL1, IRAK1, OSMR, SNRPN, MAPK1, AMY2B, PPP1CC, CDC42SE1, ZC3H6, SH3D19, PLXNA2, NPS, PRKCB, HM13, BTRC, GCLM, EEF1AKMT1, NR2F6, NTRK1, PPP2CB, ALS2CL, APOBEC3F, PSMA4, IL12RB2, NEK11, TMEM240, MYC, EBLN2, BLVRA, PANK1, RAD9A, IVD, PLAU, PPP1R18, GATM, SESN1, CCL2, TCEA3, IFRD1, NANS, DNAJA1, HS3ST2, GOLGA8B, ABCG5, USP40, LDB1, GLO1, CCDC180, SDCBP2, CHIC1, TGFB1, NGFR, MRPL12, PNRC1, RHOU, STC1, FAM228B, CLU, SLC1A7, CSF3R, PAAF1, FBXL22, ANKS1A, MYLK, NCF2, S100A4, ICOSLG, SRM, CTPS2, TTC17, ABCB11, NAA25, ANPEP, HERC5, FBXW11, CREB5, SLC25A14, FOXO3, CBX3, SLC7A5, DIXDC1, ATF4, KDM5B, RAVER2, TDRD3, WDR36, SLC29A1, FLRT2, PCMTD2, CHRM1, SGSH, EXD3, TMEM131L, RNF182, TNRC6B, SFTPC, TP53INP2, PPP1R1C, MARK3, HDAC5, UBE2D4, AMOT, MB21D2, CEP350, PDGFRB, SMIM11, VMA22, CD93, ATG2B, ATF3, PROK1, RBPMS, GALM, LRRC31, FREM1, RARG, COL7A1, TRIM45, PDIA4, CDKN1C, JUN, ACSF2, RREB1, PTPRN2, TLE1, TGIF1, CELF2, USB1, LTBP3, THBS1, SPATA6, IFT74, GHR, ABCA8, AHNAK, COL28A1, ELL, CUL1, KLHL20, SLC9A3, PTPN1, NCOA2, BYSL, PRRT1, PAPLN, FAHD2A, RBMS1, SAYSD1, MAML3, CST3, DGCR6L, SDE2, CDKN1B, ZFYVE1, GPSM1, DNAJC19, MED15, ANKMY2, PPP1R9A, MAPK10, PDLIM7, CPEB3, TFPI2, CCDC106, PPARGC1A, STAT3, NFIA, FAM219B, COQ4, LONRF3, CTDSPL2, HILPDA, RND3, SLC20A1, TNRC6C, CIART, ARID5B, PLEKHM3, ARHGAP12, THNSL1, KLHDC2, ZBTB2, PKD1, MTA1, MTTP, DCUN1D3, GADD45A, MAU2, RNF138, GRIA1, FAM227B, RHOG, NCOA6, SPG7, PTPRT, HLA-DMA, POLR3A, RNF38, ABL1, CUL4A, TUBB3, JAK3, POLR1G, ITPR1, BBS4, BDH2, FIGN, POMP, EDA, TIPARP, PMP2, RNASE4, LARP4B, INSIG1, NMS, RGS6, GALT, SNURF, NUDT12, FGFR1, UAP1, RGN, TCERG1, CCNT2, LEP, KLHDC3, EVC, NDUFB4, ANGPTL4, MAFK, RAB37, PLK3, SSX2IP, CHMP1B, ENG, NFE2L2, PLEKHH3, NMRAL1, SLC22A4, DCAKD, PPARD, CILK1, SMIM14, GNAO1, TPTEP2-CSNK1E, PLA2G4B, HDAC3, GAPDH, MARF1, IL21R, BBS2, SRSF5, RNF43, C3AR1, CREBRF, BICRAL, SOCS3, NDUFS7, NFIX, TIE1, NFIL3, CREM, TNFRSF11A, CRYAB, ILF3, SPATA7, MLKL, PPARG, LEMD3, L3MBTL4, IL2RB, FRS3, TOP2A, IFNAR1, EML4, TSPOAP1, PSTK, PLD6, AGO2, ARHGAP21, COL24A1, MBTD1, PIK3R1, EPHA2, GNL2, SEC16B, SMAD4, ETFBKMT, PMPCB, MET, EIF4B, FBXO3, BMAL2, SLC25A42, ERRFI1, CRH, CX3CL1, DAPK2, CCR1, PIAS3, RGS11, FEZ1, CDAN1, BOD1L1, TNFRSF1B, ENO1, GPS1, SINHCAF, CYSLTR2, BAZ2B, C1QTNF2, DYNC2LI1, NR1D1, OSBPL6, MAGI2, PLPP7, RGS9, DYRK3, ARGLU1, ZSCAN18, HGS, HSPA6, MOCS2, KLHDC9, APH1B, REPS1, DNTTIP2, MAT2B, MBIP, SYNPR, CAB39L, GLOD4, BEX3, SFPQ, BHLHE41, MAPK9, RASL11A, SGMS2, CYB5D2, MAFF, PTPRD, SAXO6, FBXW4, UBA52, SLC25A36, MVB12B, INSR, PRF1, DHX9, PKN2, SPIN2B, VPS13B, NR4A3, ITFG2, PXDNL, LCOR, FAM13A, AMT, KAT6B, ZFR, GSTP1, RORB, SIRT1, SYT15, PDE4DIP, SOX5, IRAK1BP1, RBM4, HDAC1, TP53, PLSCR1, NXF3, MAP2K3, GUCY1A1, ZC2HC1A, THRAP3, TSNARE1, AHR, PPP2R3A, MAPK7, PLA2R1, AEBP2, DDR2, RIOK3, OXR1, SPPL3, ACVR1, GAS2, TLR7, TMCC1, FPR1, DNALI1, CHSY1, TMEM108, HDGFL2, SCN7A, ARHGAP28, ZFPM2, SLC26A11, ITGA5, ECHDC2, RICTOR, LMNB2, PRCD, VAPA, CHADL, PAX4, BEND5, PLK2, TRAF4, MTNR1B, NAP1L4, LDLR, NOD2, BMF, SMIM10, PF4, ITPKC, PABIR3, CDK2, RPS27A, PBXIP1, LMO7, UBR3, IL20RB, ERCC1, COQ3, MAGEL2, NPNT, PIGF, ORMDL3, F2R, IL20RA, ZCWPW1, ROBO2, PAK6, LIF, AKT1S1, TACC1, CHN1, HBP1, USP51, IFNAR2, CEP112, N4BP2, RBM17, CDK4, MEIS2, EPHX2, HAND2, PPM1L, RARA, PTGES, RERE, KCNK17, SHPRH, CIMAP3, ARMCX1, ELF4, ADAMTS1, PHLDB3, CLN8, SRPK3, MROH7, MAPK12, ELOVL5, CEBPB, DDC, CHRNB2, THRB, COQ7, STX7, TONSL, ETV1, PTPN21, USP3, TOM1L2, MRPL43, LARP6, SUV39H1, PPP1R13B, SERPINB9, DHRS12, SLC25A45, CKAP4, CDNF, QPRT, MYOZ3, SNX29, ANKAR, TMOD2, TAB2, BBS1, TRAPPC2L, PLCH1, NUDT6, ISYNA1, IPMK, MAPKAP1, SIN3A, AKAP12, PSPC1, GLRX5, MORC3, KLF13, ADH5, USP12, PRKG2, HGSNAT, SFXN1, NOM1, SLC29A2, MKNK2, P4HB, ALG3, NNMT, PDCD4, BRD4, HEBP1, RSPO1, CHPT1, FAM131A, USP36, SRPRB, ANG, POLR3C, TCP11L2, NR3C1, PGAP1, RIPK4, ERBB2, HYLS1, NEMP2, MTNR1A, TIAM1, KLHL40, TFB1M, COG5, EIF4G2, MLST8, ARHGEF28, FOXRED2, SSH3, IER5, TUBD1, TSC22D3, CIAO1, RLF, PPP2R5C, NINL, HNRNPD, EXTL2, XRCC4, NME5, AR, PNMA8B, ULK1, CTSL, PNMA8A, PGR, ZMYM2, F2RL2, INPP5J, NME1, MYBBP1A, BBS9, ARMC2, GEM, RBM38, FANCL, MAPK15, RNF217, PPIA, SLC23A2, KIZ, APOB, AFDN, MAPK13, SMURF2, ARMCX4, ALOX5, CDA, GSTM2, AP1AR, SERP2, THRA, AKR7A2, LRCH2, QTMAN, ATP1B3, ZBTB4, GET1, MOB1B, NPHP1, HCRTR1, LEFTY2, METTL17, KLF15, NCOR1, TGFB3, CCN1, TMEM25, MAMDC2, AGTR1, PIK3IP1, MDP1, NT5DC3, CRY2, LRCH1, SH3BP5, PTPRB, TNFAIP2, LRRC20, EIF5A, MIGA1, PCYOX1, IFT38, RFTN2, PML, VEGFA, CBY1, MAP7D1, SKIL, FAM181B, TBCEL, RUFY2, WEE1, ABCA1, SPTBN1, PRKDC, TGFBI, PRSS23, RNF122, DEPTOR, PFN1, EFCAB7, ANKRD39, SCAPER, AS3MT, ALDH5A1, STBD1, TENM3, GLT8D2, OGT, ZFP14, ICOS, ESYT2, HELZ2, STAT5B, REL, NFYC, CFL1, LIFR, RALYL, ADM, P2RX1, AFF1, RNF187, BANF1, GAB2, SYNGR3, FAM217B, GABPB2, CREBBP, POMT1, BPHL, TMEM88, RBM43, FOXN3, ZDBF2, CDKN1A, LATS2, SLC16A12, MIDN, KIAA1614, LIMCH1, DST, VPS37B, FAS, LRRCC1, STMN1, ETS2, GNA11, FNIP2, IL10RA, DPH1, GPBP1, RGS3, ARMCX6, TREM1, ZHX3, CORO1C, CRYM, PRDM5, GSTM4, PGAP2, NRG1, MAP4K4, CFAP91, PCSK2, MPHOSPH10, EIF4A1, MC3R, UACA, CNOT9, ANKRD36C, FBXL3, PHF13, AVP, CA14, COL9A3, RPRD2, PKM, TUBA1C, UPF3A, GFRA3, TBX5, CD1D, F2RL3, IL6, ENAH, PLIN2, LRRC17, MAPK6, SELPLG, CNOT6L, ARHGAP29, SLC2A4RG, PTGDS, IGF1R, TSLP, PPP1R3C, GEMIN8, POU2F1, CRTC2, CHEK1, PIGA, KDM3B, FGF19, GGCT, CRACR2B, TBC1D8, ASB16, PER2, EMILIN3, IRAK3, CDRT4, ABCB1, ECH1, ALDH7A1, DMKN, ICAM5, BRWD1, UBL3, AGTR2, TUT7, IL33R, FOXP1, DRD2, ELOVL3, CRX, C5AR1, DHCR7, PLD1, AAMDC, TNRC6A, NUDT7, RCOR3, NRF1, TESK2, RBM25, MARCKSL1, ZER1, DMAP1, KAZALD1, NECAP1, G0S2, HNRNPDL, ACKR3, OPN3, KLHDC1, PSIP1, GLI3, TLE4, DUSP4, IGSF8, ERBB4, SSBP2, PPOX, NFKBIA, GFRA1, TMEM144, LDAF1, GRHL1, TMEM129, ANKRD23, DNAJA4, FAM117B, HEMK2, PDZK1, CIPC, SYDE2, PHF3, IFNGR2, BIRC5, SLC40A1, ARID2, MECP2
